Paper: PMC8539453
Source: Rummagene, which extracts columns of genes from supplementary tables. Genes are given as human symbols even where the study used another organism, and not in the table's order.

Column: life-11-01074.nxml--Member
Caption: activity by catalyzing the monomethylation of certain substrates without further formation of SDMA [3,7,8] (**Table 1**)  Human PRMTs superfamilyPRMT1PRMT2PRMT3PRMT4PRMT5PRMT6PRMT7PRMT8PRMT9/FBXO11/PRMT10
Genes (8): CARM1, PRMT1, PRMT2, PRMT3, PRMT5, PRMT6, PRMT7, PRMT8
